Paper: PMC8746996
Source: Rummagene, which extracts columns of genes from supplementary tables. Genes are given as human symbols even where the study used another organism, and not in the table's order.

Column: molecules-27-00073.nxml--Donor_No
Caption: at the time point of 4 h where the residual (+)-catechin was still detectable (**Table 1**)  Conversion percentage of (+)-catechin in in vitro incubation with fecal microbiota from 12 donors at 4 h. Conversion percentage is expressed as ((Conc.0h − Conc.4h)/Conc.0h) × 100%. Donors selected for the SHIME run are shown in boldD1D2D3D4D5D6D7D8D9D10D11D12
Genes (6): ACKR2 CENPX DIO3 MAB21L3 UBA7 USE1
